Gene lists read by software from the paper's tables and supplementary files (Rummagene). Names were converted to human gene symbols, whatever the organism studied; row order is not kept.

Genes (102): ADNP, ANK2, ANKRD11, AP2S1, ARID1B, ASH1L, ASXL3, BCL11A, CACNA1E, CACNA2D3, CELF4, CHD2, CHD8, CORO1A, CREBBP, CTNNB1, DEAF1, DIP2A, DNMT3A, DPYSL2, DSCAM, DYNC1H1, DYRK1A, EIF3G, ELAVL3, FOXP1, FOXP2, GABRB2, GABRB3, GFAP, GIGYF1, GNAI1, GRIA2, GRIN2B, HDLBP, HECTD4, IRF2BPL, KCNMA1, KCNQ3, KDM5B, KDM6B, KIAA0232, KMT2C, KMT2E, KMT5B, LDB1, LRRC4C, MAP1A, MBD5, MED13L, MKX, MYT1L, NACC1, NCOA1, NR3C2, NRXN1, NSD1, NUP155, PAX5, PHF12, PHF2, PHF21A, POGZ, PPP1R9B, PPP2R5D, PPP5C, PRR12, PTEN, PTK7, RAI1, RFX3, RORB, SATB1, SCN1A, SCN2A, SETD5, SHANK2, SHANK3, SIN3A, SKI, SLC6A1, SMARCC2, SPAST, SRPRA, STXBP1, SYNGAP1, TAOK1, TBL1XR1, TBR1, TCF20, TCF4, TCF7L2, TEK, TLK2, TM9SF4, TRAF7, TRIM23, TRIP12, UBR1, VEZF1, WAC, ZMYND8
Column: media-5.xlsx-ASD_102-human_name

Genes (103): ADNP, ANK2, ANKRD11, AP2S1, ARID1B, ASH1L, ASXL3, BCL11A, CACNA1E, CACNA2D3, CELF4, CHD2, CHD8, CORO1A, CREBBP, CTNNB1, DEAF1, DIP2A, DNMT3A, DPYSL2, DSCAM, DYNC1H1, DYRK1A, EIF3G, ELAVL3, FOXP1, FOXP2, GABRB2, GABRB3, GFAP, GIGYF1, GNAI1, GRIA2, GRIN2B, HDLBP, HECTD4, IRF2BPL, KCNMA1, KCNQ3, KDM5B, KDM6B, KIAA0232, KMT2C, KMT2E, KMT5B, LDB1, LRRC4C, MAP1A, MBD5, MED13L, MKX, MYT1L, NACC1, NCOA1, NR3C2, NRXN1, NSD1, NUP155, PAX5, PHF12, PHF2, PHF21A, POGZ, PPP1R9B, PPP2R5D, PPP5C, PRR12, PTEN, PTK7, RAI1, RFX3, RNASE12, RORB, SATB1, SCN1A, SCN2A, SETD5, SHANK2, SHANK3, SIN3A, SKI, SLC6A1, SMARCC2, SPAST, SRPRA, STXBP1, SYNGAP1, TAOK1, TBL1XR1, TBR1, TCF20, TCF4, TCF7L2, TEK, TLK2, TM9SF4, TRAF7, TRIM23, TRIP12, UBR1, VEZF1, WAC, ZMYND8
Column: media-5.xlsx-ASD_102-human_id

Genes (92): ADNP, AHDC1, ANKRD11, ARID1B, ASXL1, ASXL3, AUTS2, BCL11A, BRAF, CASK, CDK13, CDKL5, CERT1, CHAMP1, CHD2, CHD4, CHD8, CNKSR2, CNOT3, CREBBP, CSNK2A1, CTCF, CTNNB1, DDX3X, DNM1, DYNC1H1, DYRK1A, EEF1A2, EHMT1, EP300, FOXG1, FOXP1, GABRB3, GATAD2B, GNAI1, GNAO1, GRIN2B, HDAC8, HNRNPU, IQSEC2, ITPR1, KANSL1, KAT6A, KAT6B, KCNH1, KCNQ2, KCNQ3, KDM5B, KIF1A, KMT2A, KMT5B, MECP2, MED13L, MEF2C, MSL3, MYT1L, NAA10, NFIX, NSD1, PACS1, PDHA1, POGZ, PPM1D, PPP2R1A, PPP2R5D, PTEN, PTPN11, PUF60, PURA, SATB2, SCN1A, SCN2A, SCN8A, SET, SETD5, SLC35A2, SLC6A1, SMAD4, SMARCA2, SMC1A, STXBP1, SYNGAP1, TBL1XR1, TCF20, TCF4, TRIO, UPF3B, USP9X, WAC, WDR45, ZBTB18, ZC4H2
Column: media-5.xlsx-DDD_92-human_name; media-5.xlsx-DDD_92-human_id

Genes (32): AKAP11, ANKRD12, ASH1L, CACNA1G, CUL1, DAGLA, DNM3, EIF2S3, FAM120A, GRIA3, GRIN2A, H1-4, HCN4, HERC1, KDM6B, MAGEC1, MAGI2, NR3C2, OR4P4, PREP, RB1CC1, SETD1A, SLC22A11, SLF2, SP4, SRRM2, STAG1, SV2A, TRIO, XPO7, ZMYM2, ZNF136
Column: media-5.xlsx-Schizophrenia_32-human_name; media-5.xlsx-Schizophrenia_32-human_id

Genes (102): ADCY10, AGO1, ANKRD13B, ARFGEF1, ATM, ATP9B, ATXN7, BAIAP3, CACNA1G, CADM4, CC2D1A, CDAN1, CDK5RAP2, CEPT1, COBLL1, CUL7, CYP4F11, DEPDC5, DLG4, DNAH17, DNAH8, DNAJC13, DNMT3A, DRC5, DYNC1H1, EEF1A2, EYA4, F13B, FXR1, GABRA1, GABRG2, GAL3ST3, GBF1, GGA2, GLDC, GLI1, GTPBP2, HGS, HPS3, HTR5A, INPPL1, IQGAP2, KAT5, KCNB1, KCNQ4, KCNT2, L3MBTL4, LASP1, LDLR, LETM2, LGI1, LMF2, LRIG2, LY75-CD302, MAP3K4, MED12, MEI1, MST1, MTMR11, MYH3, MYO10, MYO5C, NEXMIF, NPC1L1, PASK, PPFIA3, PPFIBP2, PSG4, RAB40C, RBM4, RC3H2, RECK, RECQL5, RINL, RNF168, SCN1A, SCN2A, SCN8A, SELENON, SETD2, SLC6A1, SLC9A1, SPAST, SPEN, SRRM2, STK39, STOX1, SYNE2, TFIP11, THSD7A, TRIM3, TRIOBP, TRMT61B, TRPM6, UNC13D, UNC79, WDR35, WDR59, ZNF226, ZNF30, ZNF587, ZNF668
Column: media-5.xlsx-Epilepsy_104-human_name

Genes (103): ADCY10, AGO1, ANKRD13B, ARFGEF1, ATM, ATP9B, ATXN7, BAIAP3, CACNA1G, CADM4, CC2D1A, CDAN1, CDK5RAP2, CEPT1, COBLL1, CUL7, CYP4F11, DDIAS, DEPDC5, DLG4, DNAH17, DNAH8, DNAJC13, DNMT3A, DRC5, DYNC1H1, EEF1A2, EYA4, F13B, FXR1, GABRA1, GABRG2, GAL3ST3, GBF1, GGA2, GLDC, GLI1, GTPBP2, HGS, HPS3, HTR5A, INPPL1, IQGAP2, KAT5, KCNB1, KCNQ4, KCNT2, L3MBTL4, LASP1, LDLR, LETM2, LGI1, LMF2, LRIG2, LY75-CD302, MAP3K4, MED12, MEI1, MST1, MTMR11, MYH3, MYO10, MYO5C, NEXMIF, NPC1L1, PASK, PPFIA3, PPFIBP2, PSG4, RAB40C, RBM4, RC3H2, RECK, RECQL5, RINL, RNF168, SCN1A, SCN2A, SCN8A, SELENON, SETD2, SLC6A1, SLC9A1, SPAST, SPEN, SRRM2, STK39, STOX1, SYNE2, TFIP11, THSD7A, TRIM3, TRIOBP, TRMT61B, TRPM6, UNC13D, UNC79, WDR35, WDR59, ZNF226, ZNF30, ZNF587, ZNF668
Column: media-5.xlsx-Epilepsy_104-human_id

Genes (24): ANKLE2, ASPM, ATR, CDK5RAP2, CDK6, CENPE, CEP135, CEP152, CEP63, CIT, KNL1, LIG4, MCPH1, MFSD2A, NSMCE2, PHC1, PNKP, SASS6, STIL, TRAIP, WDFY3, WDR62, XRCC2, XRCC4
Column: media-5.xlsx-Microcephaly_24-human_name; media-5.xlsx-Microcephaly_24-human_id

Genes (37): ABCC8, ABCC9, AKT1, AKT3, BRWD3, CCND2, CDKN1C, CHD3, CHD4, CHD8, CUL4B, DICER1, DIS3L2, DNMT3A, EED, EZH2, GPC3, H1-4, HERC1, KCNJ11, MTOR, NFIA, NFIB, NFIX, NSD1, PDGFRB, PIK3CA, PIK3R2, PPP2R5D, PTEN, RIN2, RNF125, SETD2, STRADA, SUZ12, TSC1, TSC2
Column: media-5.xlsx-Macrocephaly_37-human_name; media-5.xlsx-Macrocephaly_37-human_id

Paper: PMC11343218
